Paper: PMC11103934
Source: Rummagene, which extracts columns of genes from supplementary tables. Genes are given as human symbols even where the study used another organism, and not in the table's order.

Column: mmc1.pdf-3-SALL4; mmc2.pdf-10-SALL4
Genes (17): KLF17, UTF1, PODXL, ZFP57, TFCP2L1, MAEL, GDF3, TCF7L1, DNMT3B, SOX11, PRDM14, DPPA5, ZIC3, THY1, DPPA3, DUSP6, KLF4

Column: mmc1.pdf-5-Unnamed_0; mmc2.pdf-12-Unnamed_0
Genes (15): PCK1, IDH3A, IDH1, PC, IDH2, ACLY, ACO2, ACO1, OGDH, MDH2, IDH3B, FH, IDH3G, DLAT, MDH1

Column: mmc1.pdf-5-ADH4; mmc2.pdf-12-ADH4
Genes (34): HK1, PGM2, ENO3, PKM, ALDH3B2, PGAM1, ALDH7A1, FBP2, PGK2, PCK1, PDHA2, PGM1, PGK1, DLD, ALDOC, PFKP, G6PC2, GPI, PDHB, LDHC, PGAM2, LDHB, ACSS2, PCK2, LDHAL6A, GAPDH, PDHA1, GALM, LDHAL6B, PKLR, GCK, PFKM, FBP1, BPGM

Column: mmc1.pdf-7-motif_name; mmc2.pdf-14-motif_name
Genes (36): TWIST1, PITX1, GATA1, ZNF148, GATA5, SP8, HAND2, TEAD3, GABPA, GSC, ATOH7, TEAD1, GATA2, TEAD4, BATF3, SP9, TEAD2, GATA6, JUNB, KLF16, KLF4, PBX2, ETV1, RUNX3, BATF, GSC2, KLF5, ZNF75D, SP3, KLF2, RUNX2, SP1, GATA4, SP4, GATA3, ZBTB18

Column: mmc1.pdf-8-motif_name; mmc2.pdf-15-motif_name
Genes (26): POU2F2, ETV1, POU3F2, ELF1, KLF9, SP4, KLF2, POU5F1, POU3F4, KLF16, ZNF148, KLF10, POU3F1, SP2, SP1, KLF5, POU5F1B, POU2F1, POU3F3, GABPA, KLF6, SP9, KLF4, POU2F3, SP3, POU1F1
